Paper: PMC11993661
Gene lists read by software from the paper's tables and supplementary files (Rummagene). Names were converted to human gene symbols, whatever the organism studied; row order is not kept.

Column: 41598_2025_Article_91311.nxml-Table_1-Unnamed_0
Genes (5): GAPDH, MAPK8, MMP2, MMP9, PPARG

Column: 41598_2025_Article_91311.nxml-Table_2-Unnamed_0
Genes (9): BCL2, CASP3, ESR1, ICAM1, IL6, MAPK8, NFKBIA, NR3C1, PPARG
